Gene lists read by software from the paper's tables and supplementary files (Rummagene). Names were converted to human gene symbols, whatever the organism studied; row order is not kept.

Genes (5): TNF, UCN2, CXCL8, IL6, IL1A
Column: v1.xml-Table_5-Parameter

Paper: PMC13685296
